Paper: PMC8183756
Gene lists read by software from the paper's tables and supplementary files (Rummagene). Names were converted to human gene symbols, whatever the organism studied; row order is not kept.

Column: cm9-134-1345.nxml--Target_genes
Caption: sponge for certain miRNAs whose validated functions include potential roles in GC development[19–37] [Table **2**]  Prediction of miRNAs binding to circ_0049447 and their validated functions in cancerZNF418NR3C2PITX1VDRFBXO11PTPRDRB1RUNX3INPP5JNectin-1, StarD10APC2TNK1ERFSMAD7TP73TRIM67APCCDR1DAB2IP
Genes (17): PITX1, RB1, APC, DAB2IP, INPP5J, VDR, TRIM67, APC2, RUNX3, PTPRD, TP73, FBXO11, NR3C2, TNK1, SMAD7, ZNF418, ERF
